Paper: PMC9793910
Gene lists read by software from the paper's tables and supplementary files (Rummagene). Names were converted to human gene symbols, whatever the organism studied; row order is not kept.

Column: IPHB_61_2152059.nxml--Gene
Caption: platform (Figure 3), and the top 15 proteins in degree value are shown in **Table 2**  Potential targets of Dan-Shen Decoction for the treatment of IHDAKT1STAT3TP53JUNMAPK1APPTNFRELAEDN1MAPK14MYCESR1VEGFAIL6FOS
Genes (15): APP, TNF, VEGFA, AKT1, ESR1, MYC, MAPK1, EDN1, IL6, FOS, STAT3, JUN, RELA, MAPK14, TP53
